Source: Rummagene, which extracts columns of genes from supplementary tables. Genes are given as human symbols even where the study used another organism, and not in the table's order.

Genes (458): TMEM240, FMR1, SSUH2, SAMD9, ACACB, MAP2K2, PARP3, IRF1, TLR9, MFHAS1, TDP2, FBXO41, PLD4, SP8, TSEN54, SOX14, SLC7A2, RSAD2, LAMP3, SFRP2, CAPN1, TDRD7, TRIM47, COL24A1, CSF1R, SPATA2, GCH1, IRF3, SOD1, CYGB, RBM43, CNFN, STK10, MGST1, ATP6V0A2, TRIM35, CAMTA1, MYO15B, OPTN, GRAP, CTSC, MDP1, HEPHL1, LRRC58, IFI35, UBC, FAM13B, CBR1, CYP2C8, RSPO2, CDKL5, MTMR9, POLR2A, SGSM1, DHX58, PLSCR1, FLT4, KARS1, PNCK, AIFM3, NID2, CD40, NDP, OARD1, GPR156, CBX7, F5, SLC23A3, EPSTI1, REEP5, PPM1K, CH25H, ACTA2, FRMPD2, ETHE1, CRACD, RBFOX1, IL4I1, GBP1, CRABP2, ZNF704, ZNFX1, IRF8, CYP7A1, BTN2A1, NRXN1, GJB4, BAX, TM6SF2, SYBU, TAPBPL, MEIS3, IRAK3, WDR17, CCDC3, NCOA7, DNASE2, NMI, URGCP, CARD14, ZNF569, ELAVL4, PINLYP, GALR1, EXOC3L2, MIMS1, ADCY9, ZDHHC18, ACSM3, ISLR2, MOG, ASTE1, FAS, LYG2, ZNF207, PARM1, GNA14, TOR1A, BTNL2, SVIL, NLRC5, MOV10, HDHD5, SV2B, PARP12, ACBD5, SNX16, P2RY2, B3GNT9, GIMAP1-GIMAP5, MDC1, ACTC1, CDH7, RNF213, TENT5A, MYH2, GNG13, LRRC40, COL17A1, MYH11, TNC, PARP4, UCP2, FGF10, NDUFV2, IGSF9B, CARMIL3, HSPA12B, KRT36, OGDH, MX1, NGFR, USP31, OBSCN, IL22RA2, ANTXR2, CTDSPL2, SETX, ADGRD1, RBCK1, PTCHD4, EPHA4, GSTO1, PCLO, HELZ2, SACS, MTA1, ZCCHC24, CD244, TRAFD1, ATP8B2, EIF2AK2, TOR1B, OVCH1, NDST1, P2RX3, GDF15, TRIM62, ARIH1, TTN, FRRS1, FBXO7, TREX2, LGALS3BP, UBB, ERAP1, HMGB1, IFI44, ENDOU, CRBN, ZNF703, RNASET2, SOCS3, ANKRD52, OTUD4, CTNND2, NEFM, ANOS1, HRH2, DPYSL3, CHRNB2, KLHDC8B, VSNL1, ITGAM, FCF1, CEACAM6, EPS15, STAT1, PPP1R16A, IARS1, HERC5, LPCAT4, AK1, CCL19, EEF1D, STX2, ARHGEF37, TTYH2, IFI27, LRP4, DDX43, TRHR, EVA1C, PLAUR, CDKN2D, SFXN1, FAM184A, MCF2, ZNF512, NECTIN3, USP18, SHISA4, IGF1, TWSG1, TMEM169, GPT, GRN, KCNC1, IL17RC, SLC17A9, TASOR, APOL3, CXXC4, PEX5L, QRICH2, OGFR, UBA1, TRPM6, BBX, CDS1, IL15RA, SLCO2B1, UTY, WNT2B, HSD17B2, CCDC88A, TENT4B, RIT1, CXCL13, PXK, SCRN3, TRIM39, ZC3H7B, PARG, DPYSL5, PSMA6, NFE2L1, FCGBP, ALPK3, PSMF1, ATP2A1, STRC, OCIAD2, SLC16A13, F2RL2, C4B, CFLAR, CASP7, EFNB2, ERC2, RIPK2, TNFSF8, CD34, CASQ2, TAX1BP1, S1PR1, NCR2, CPNE9, RANBP2, SOCS1, ABCC3, OIT3, FBLN1, MORC3, ACTR3B, FAM111A, SNX19, EFR3B, ZC3HAV1, SAMD9L, DRAM1, GABRP, HERC4, SUSD6, PARP14, VCAM1, ERN1, DPP4, SRPRB, EDIL3, ANKFN1, KIAA1549, NMNAT2, TRAF2, HORMAD1, ACOT1, CMPK2, SI, TBK1, SLC35F3, TRIM27, NEDD4, MEP1B, ARRDC2, SCARB2, B3GALT9, IFI44L, DPP3, ADAMTSL5, SH3BP2, USP40, SQOR, KHNYN, NPNT, PARN, SLC12A6, YTHDC2, SAMHD1, CXorf38, TAP2, EPB41L4B, VTCN1, RAB11FIP5, ICA1, CRIP2, BOK, HMGXB3, RELT, ALDH1A2, SP100, XAF1, IRGC, TPPP, SLIT2, CYBRD1, IRF4, SPATS2, EFHC2, NAMPT, LRRN2, RNF135, ACOT11, CDADC1, CTBS, FABP7, PIP5KL1, CALHM5, SLC27A2, LILRA2, WDR38, TMEM70, RABEP2, GIMAP4, EDN2, ITGA11, GIMAP7, B4GALNT3, IGSF1, CD276, PSME2, CDK18, UNC93B1, FILIP1L, KLF12, PLA2G4C, ARHGEF5, IFIH1, DTNB, STEAP3, AKAP19, SHROOM2, TSNAXIP1, DTX3L, WSCD2, MR1, LOXL2, GSR, TNFAIP2, FTH1, KLHL23, TRIM16, PDGFB, GABRR2, BTN3A2, RNF114, TRAF5, ABCA12, NLRC3, CD82, CFAP157, COL4A1, CGAS, PHF11, H2BC21, GUCY1B1, PIR, DNM1, KLF7, FOXN2, TNNT2, C2orf80, PARP11, C1R, CXCL10, CASP1, RIGI, DNAJB5, TAP1, BATF, RNASEH1, HRAS, RTP3, ANXA5, SLC13A1, GMPPA, AKAP12, NLRP3, C18orf54, CTSL, LTBP1, NFKBID, GABRA2, SELENBP1, IFIT5, IRF7, ZNF84, IRF2, PARP9, SLC6A9, LITAF, LTA, MAOA, ITM2B, NLRP12, ETV7, ATG9A, TRIM25, TGM1
Column: 12864_2024_10566_MOESM6_ESM.xlsx-Table_S1_-_DEGs_CvsIFN_WT-Unnamed_3

Genes (660): SLC12A9, EMP2, USP25, PLIN2, DTX3, ITGA11, NFYA, ARHGAP25, SOX17, PIGQ, LOXL3, HERC5, FAM111A, TMEM70, RGS17, ETV7, TASOR, CKB, TECR, NFIL3, IRF1, YTHDC2, ERFL, KRT36, TM6SF2, SCARB2, HTR2A, FGF10, BATF, SSUH2, FBXO7, EIF2AK2, IFI27, ENKUR, ZNF84, ATP8B2, CTNND2, KLHL31, IL4I1, NPNT, ELAPOR1, EML5, DDC, LILRA2, ADM, CLEC1B, CGAS, PLAUR, PXK, GSTT1, EDN2, ZNF160, PKD1, DEPDC7, TRIM16, RADIL, NECTIN3, ARHGAP4, MYO15A, CISH, CFAP157, NMNAT2, G2E3, IL17RC, ZNF595, SERINC4, HYAL2, SLC24A3, DPP3, TRAFD1, PARG, ANKS4B, GPR183, PPP1R3A, KLF10, ATP7B, MTMR9, BFAR, CBX7, ZNFX1, HERC4, NFKBIA, ITM2B, DHDH, IGFBP5, TMPRSS6, SFXN1, OIT3, BAX, CNTFR, SEPTIN3, CADPS2, USP31, CROCC, RHOBTB3, CGNL1, TRIM39, TRPS1, EXOC3L2, HECTD2, PPA1, CRY1, SEMA7A, CALHM5, PHYHD1, EEF1D, EPSTI1, CYP7A1, EPS15, IL10RB, RSAD2, HBZ, PHF1, GGCT, PARP12, TRAF5, PGBD4, ACY3, IGSF1, CYLD, RIC8A, SYPL1, GNA14, CDK18, GRIN2B, ADAM9, SNX19, FFAR3, CXXC4, RNF135, LYPD2, RABEP2, PARP14, OPTN, FOXN2, IFIT1, ADAM12, SACS, NRXN1, CTSC, SORBS1, RNF207, IL34, CD44, SOCS1, PPHLN1, CLDN19, MTMR1, RNASET2, PHC2, TUBB3, GNG13, GALNT13, TRIM47, SH3TC2, FGL1, ARHGEF37, PSMF1, CCDC150, LRATD1, CD22, HMOX1, SAMHD1, CENPV, XIRP2, C1QTNF7, CD2, DNAJB5, TAB3, GUCY1B1, EFR3B, ZNF532, CYB561A3, TSEN54, CXCL13, SYNE2, DRAM1, STAT1, PSMA6, AIFM3, ARHGEF9, KCNQ2, CARD14, NMI, CNTN1, PIK3CG, BCL7B, PLBD2, ARHGEF5, SFRP2, OTUD4, C5orf34, CC2D1B, SI, ASH1L, WDR17, KHNYN, LPL, RNF216, FGD1, TOR1A, SRC, FRMPD2, TNIP1, CDH7, SETX, TRIM62, NFE2L1, SLC6A11, NAMPT, FAM107B, UTY, GADD45A, TECPR1, WLS, VTCN1, AHDC1, RIPK4, CYTIP, GTPBP2, ITGA9, TAPBPL, CCDC125, LPCAT4, CASP9, SP100, TM7SF2, RAB11FIP5, LRTM2, CASQ2, SRPRB, SEMA3C, JUNB, RBFOX1, MSX2, IP6K2, KLF4, FLT4, NFE2L2, STK10, KIF1A, C1QTNF1, IER2, MFF, GRAP, C5orf24, LRRC8D, NOD1, SLC17A9, CD55, NEK1, ARIH1, TRIM35, RASSF6, NDRG1, COMT, GJA1, TAF4, MYLK4, ZC3HAV1, CRYGN, THBS3, SDR42E2, DDX43, BTNL2, CTBS, SYNDIG1, SLC39A9, ANKRD52, TNK2, APOC1, SPIN1, CFLAR, CYP2C8, UMOD, GIMAP8, TDRD7, JAK1, BMP7, EPYC, EDIL3, NEFM, B3GNT9, ZNF395, TDP2, GPT, OARD1, IL17REL, IRF4, UGT2A1, C2orf76, NLRC3, TMEM150A, TMEM106B, ZNF586, FAM13B, PARP11, NDUFV2, MEIS3, NSF, FAM184A, SOD1, CD244, LGALS3BP, LTA, TMEM79, CD300C, MOV10, B3GLCT, BBX, IRF7, RTP3, ZCCHC24, FBXO41, SEMA4G, COQ10B, ZC3H7B, CD48, SERTM1, ALPK3, PDE9A, SELENOP, TAP2, PSAP, ZNF703, RNF114, DHX58, PRF1, FAM43B, SLC35F3, RBM43, CCDC3, THAP6, F2RL2, ACTR3B, GCH1, GORASP1, PLSCR1, ASTE1, IRF8, CHRM2, INPP4A, TRAF3, IRF3, SAMD9, GIMAP4, SYT4, DHRS11, NGFR, CASP5, IGSF5, ZGLP1, IL15RA, BTN3A2, CASP7, FTH1, NGF, LAMP3, COL8A2, NDP, KTN1, SYT12, SORCS3, REC8, RSPH1, TREX2, ENOX1, IL1R1, VCAM1, ADARB1, PITPNM3, CH25H, PKHD1L1, ALDOA, IMPG2, SNAI2, ADAMTSL5, FBXO32, ABCG2, MORC3, SAMD9L, AKAP12, SH3BGRL3, RNF213, OGFR, RIT1, TSPAN3, ERN1, MEF2A, GSTO1, PSD, BTN1A1, SLC40A1, OGDH, CEACAM6, TRIM27, CD80, ZBTB47, STX2, GPR12, HAPLN1, CDADC1, PSME2, GABRP, FBLN5, COL24A1, XAF1, MGST1, CMPK2, CXCL10, GPX3, FAM219A, IRF2, CACNA1C, ITPRIP, MGAT4C, APOL3, ZNF704, NCR2, ATXN7L3, MAP2K2, SCRN3, TNFAIP2, TUBB4B, GSDME, CPB2, APC2, HEPHL1, CASP1, IFI44, PINLYP, SEMA3G, C1R, NCOA7, GMPPA, PARP3, PRKG1, PTPRN2, SH3BP2, BAIAP2L2, GRID1, PARP9, IFIT5, LITAF, FGFR1, MAFB, TRAF3IP2, FLOT1, HRH2, CAPN2, CNFN, RBCK1, A2ML1, ST8SIA5, MTA1, ERC2, HELZ2, FILIP1L, ZNF665, CHCHD3, GBP1, ACTA2, NLRP3, TRPC7, TENT5A, CYP2J2, FN1, IARS1, TMEM266, ADORA2A, IGSF9B, CARMIL3, GPR37L1, RIGI, ITGAM, PHF11, PLD4, UBB, ELMOD1, KIAA1549, TNFRSF14, CDS1, TG, PARM1, FMR1, S1PR1, RSPO2, ANXA5, SLIT2, MDFIC2, TPPP, TNNI2, NEDD4, DNASE2, TBK1, CD82, TESC, TAX1BP1, LRTOMT, USP18, ENDOU, DAPK2, PARP4, CD34, SLC2A9, FCGBP, EVA1C, NXPH2, ATP2A1, LTBP1, DPYSL5, IRGC, OGDHL, MFHAS1, ZNF512, GRN, TNC, ANKDD1A, HSD17B2, POU2AF2, ANKRD1, TNFSF8, LIPH, ABCC2, MEFV, DUSP14, CFL2, HDHD5, KCTD1, IFIH1, CXorf38, IL21, GRIN3B, HOXC4, ZDHHC18, F10, SLC6A20, F5, ATG9A, TMEM268, MRAS, VGLL3, CTSL, VSNL1, GAL3ST2, RNASEH1, PIBF1, TRIM25, TAP1, ARL4A, LYG2, MXRA5, NLRC5, ISLR2, BTNL8, NLRP12, CD40, MDP1, TNNT2, APOO, UNC93B1, CCL19, COL17A1, ZNF121, QRICH2, NFKBID, MYORG, TENT4B, EXOC3, SVIL, SOCS3, TTN, GJB7, TLR9, AK1, IKZF5, MX1, GLUL, MDC1, PIP5KL1, ASB16, PPP1R16A, PRAG1, HEMK1, PTPRB, TMEM236, HLA-DPA1, NFKB2, COL11A1, FMNL3, KIF26A, THADA, PLD1, CDC42EP1, SEPTIN9, C8orf34, URGCP, SHISA4, SYT2, TRAF2, NID2, RGCC, XKR8, UBA1, THAP2, KCNN1, SDR42E1, MR1, UST, APH1A, HPD, CAMK4, DPP4, TAMM41, SUSD6, TMEM169, NLRC4, RANBP2, MCF2, FAS, ERAP1, STEAP3, TOR1B, EHD1, HRAS, GPX1, SSTR2, IFI44L, USP40, PXMP2, SP7, GJB4, DTX3L, BTN2A1, FOXP3, TAPBP, CD9, SLC4A4, SYP, KLF12, RIPK2, DNM1, SPRY2, EXOC3L4, MOG, SPATA2, IFI35, REEP5, SHTN1, AKAP19, TRIM36, RAB32, ACTC1, WDR38, CRIP2, SLCO2B1, ITPR3, NFASC, GIMAP7, USP15
Column: 12864_2024_10566_MOESM6_ESM.xlsx-Table_S2_-_DEGs_CvsIFN_KO-Unnamed_3

Genes (1475): KIF1A, KIF20B, ANOS1, TAT, LTF, LINGO1, MYCL, NOS1AP, GATD3, MYL2, FABP7, ENTREP2, NMUR1, EPO, DIO3, CRELD1, KCNK9, RNASEK, PDLIM2, TMSB15A, OTP, BCAT1, ISLR2, SERPINB2, H4C15, GCLM, ULK2, TMEM268, DPYSL3, ABCB1, CRIP2, BIRC5, CBARP, NCR2, NPR3, ARHGEF19, PPP1R3B, TAFA2, CARD14, LMO7, SLC16A8, FMN1, CPA1, CUX2, SYT14, DYRK4, ALCAM, CADM1, MACIR, CFAP96, EPDR1, FLT1, RBL2, ABLIM2, GRAP, DCC, TACC2, MKRN1, BAG3, CMPK2, RIMS2, KBTBD11, APCDD1, IGSF3, GAP43, NRIP3, CD82, TNNI2, NGF, MMD2, ZCCHC24, NBEA, NEDD8, IL16, SLC6A6, RXFP3, ENDOD1, ADM2, IQGAP3, TTN, SACK1D, LGR6, CALU, EFS, SLC13A1, SLC16A7, MYH10, CAPN2, SOX7, RAB44, USP54, ZHX2, GAL3ST2, GZMB, HOXB2, FURIN, DGKH, SEPTIN4, BCL3, RASSF6, CENPF, CX3CL1, PLEKHF1, SPG21, RNF225, CTH, MUCL3, ST3GAL1, RGS2, FIBIN, GRIK2, EVA1C, PLK2, SLC1A2, LAYN, ANTXR2, KCNAB1, GLT8D2, SH3BP2, LALBA, HSPA4L, COL28A1, NES, JPH3, SYNE2, GJB3, LINGO2, GOLM2, ZNF503, MYO16, CLMN, SEMA3A, KIF3C, PLCG2, COL11A1, NCF4, GPC5, ARMH4, DIPK2A, AGTRAP, HEBP2, RAB39B, ERGIC1, TRPM5, MDFIC, SPI1, CD48, SMAD9, ARID3B, SLC7A11, PCDHGA6, CSF2RB, SLC68A1, RADIL, NAV3, MDH1, SLC2A9, LPAR5, SLA, CKAP2L, GUCY1A2, NHSL1, EDN1, CNTN3, GDF15, PRPH2, ATP8B1, PPP1R3A, GRHL1, GNB3, SERPINB1, PRR5L, G2E3, ALDOA, PLEKHG4B, ANKRD52, CDH10, PHF1, PIBF1, NKAIN2, CNTNAP2, RAPGEF3, STARD10, TGFBR2, SLC20A1, POLR3D, BCAN, HIP1R, MFAP2, TGM2, ATP7B, COG8, RAB11FIP5, FCGBP, UNC13B, SLC51A, LRRC75A, TDP2, NCOA7, GRIN2D, HIVEP3, LRRC58, COBLL1, PABPC4, DEPDC1B, STC2, FKBP1B, CMBL, FHDC1, CERS2, DRD2, CRACR2A, CD276, PCP2, CLNK, ADAMTS7, STMN1, MED1, SPTBN2, ADAMTS10, COL6A1, SPON2, MUSTN1, BTN1A1, COL24A1, PCDH18, TNFRSF9, RAB32, IL6ST, DEF6, MYLK, INSM1, CHRM2, MGAT2, TMEM144, MYH2, GCM2, ANGPTL5, TSPAN4, FKBP5, RAP2A, CPNE9, LOC102724652, C1orf116, CYP7A1, MPP2, CALHM4, COL13A1, ADAMTS2, HPS4, RENBP, PHF21A, ACSL6, MYOC, LIN28A, JAGN1, GSTA1, CDHR5, GAMT, ERO1A, WNT11, CD34, TMEM272, OVCH1, EMC7, BCAM, ATP2B3, GOLIM4, HOXA2, CDO1, DAAM1, MTMR10, RBP1, AP1S3, CTXND1, CHST2, TRPM1, SLC7A5, CCDC42, RIMBP2, BATF3, MUC13, TP53I11, EVL, DISP3, METRN, LRRC18, RGS6, TUBB3, ELOVL4, EMP2, WASF3, GLRA2, ITGA6, CD93, SLC2A10, SLC23A3, PLPPR1, MAP3K14, THBS3, HTR3A, TGM5, S1PR1, CLDN19, FOSL1, CNOT12, PRDM1, ADIPOR1, ANKRD11, TSPAN15, GRN, SLC14A1, KMT2B, PDZK1, POMGNT2, EYA4, SLC6A4, DNAJC3, CD84, MGAT4B, PLEKHG5, RAB15, SLC7A8, TBC1D12, TECPR1, PALM, CRB1, NBEAL1, ADAMTS8, PHGDH, FGA, GALNT3, BAD, PNCK, ASIC4, CLEC4E, DGKD, WNK2, SLIT1, GJB4, CALB1, COL16A1, ARHGAP44, POFUT4, ABRA, KRT13, LOXL4, GPX4, CACNA1B, FBLN5, TMEFF1, VSIG8, C14orf39, KIF2C, PRLHR, SAMM50, IQSEC1, AGBL1, SCUBE3, VCAN, IL21, COL20A1, IMMT, INKA1, IL20, CA4, MAGT1, LUM, SEMA6D, CARF, ANGPT1, IGDCC4, UGT1A1, EIF2B4, SLC6A15, LRP2BP, GALC, MEIOC, EFNB2, FBN2, GPR183, HES1, NAB2, RASGRP2, SLC7A6, ERC2, NR2F1, EMX1, GNG2, GAB3, CCDC142, MDFI, EMB, SYT11, TMEM150A, GREM2, SLC31A2, PKP2, BEND7, TDRD12, TFAP2E, PRR7, CASKIN2, NICOL1, IMPG2, NLRC3, UNC80, CYB5R2, RGS11, ITGAX, PPP3CA, RNF14, S100A11, KCNN2, PTPRQ, DNAJB5, MGP, ATP2A2, MX1, HMMR, BMP3, UMAD1, HSPA1L, LAMA2, CPEB1, SHC3, FRMD5, SBSPON, TMEM200A, GABRR3, MPP7, TRIM62, SELENOP, CRACDL, ADGRL1, TRIM69, GRM1, AHDC1, TMEM169, NECTIN3, DNM1, LHCGR, KCNQ2, SLC4A11, TBC1D15, TSTD1, CYFIP2, PLCB4, ADAMTS14, THAP2, POU4F3, CTSV, MXRA5, ACP5, ITGA11, BPNT1, TESPA1, LRP2, TMTC2, OBSCN, RCAN1, SLC8A3, WNT2B, GRAMD2A, ARID5A, LRG1, KLHL41, SH3KBP1, ASAH1, LTBP1, ENPP6, RASSF8, MXRA8, FKBP15, IL1RAPL1, SGCG, KRT17, DMBX1, ZDBF2, INSYN2B, LRRC37A2, LENEP, DCX, THSD7A, CRAT, FSTL3, CSF1, FKBP14, SLCO2B1, CCL3L1, STARD13, KIF23, MYLK3, LHX1, OSGIN2, NALF2, RNF223, FOLR2, ANPEP, PPP1R18, SLC45A2, MDC1, RAB9B, CHRNA1, GRID2, ATF3, MAFK, SOD3, RAPGEF4, ASB18, SLC18B1, DBN1, RORB, SIGLEC1, RANBP2, CTHRC1, IGF1, ZFP36L1, GALR1, MDFIC2, RARA, TGM1, PTPRN, KIF11, HSD17B2, APOL3, SPRY2, KSR1, ASB12, AQP9, TIAM1, HSPB7, ZNF24, DHRS13, CASR, CACNA2D1, NHSL2, GEM, SLC10A2, MKNK2, PCDHA2, EPHA4, C1QTNF7, IARS1, ITGB4, CD200, DIO2, ADAMTS9, IFNA4, DOK4, AEBP1, PIGR, TMEM35A, RSPO2, FGF10, ELAVL4, SPINT1, KIAA1549L, KPNA2, GSR, CREB3L1, DAB2, GM2A, TSPAN33, MMP28, SLC6A11, PARP14, C12orf75, IRF5, CDH11, B4GALNT3, RECK, BSN, HCN2, SLC12A6, MYADML2, NEBL, GJC1, COQ10B, ARHGAP20, SAA1, SNAI2, PPM1H, ETV7, ARVCF, ROBO1, MMP14, CLDN6, NCF2, TMX4, MUC5B, NUSAP1, FOXQ1, SLC29A1, CA9, NUCB2, VARS1, ARSB, SEMA3F, IL33R, SEMA4B, CCN2, RBFOX1, PLXDC2, GAA, ADM, TMEM236, SLC35G1, RAPGEF5, MYD88, TKT, BEND6, FMOD, SLC26A5, CDC42EP3, SPARC, CCL4, PHOX2A, NLRP12, CREM, IL12RB1, TRIM16, MCTP2, CABP7, HSD17B14, PRRG4, COL5A1, ITGA10, PRRT2, HBZ, CSF1R, DPEP1, FAM169A, IRGC, C18orf21, UAP1L1, PRSS16, WHRN, TPM1, MTHFD2, GPR12, SPATS1, APH1A, PRR15L, SLC24A4, OGT, BAAT, ABCC1, TMEM79, WT1, DPYS, PDE6G, GPX7, ZNF516, C4B, RNF41, IQGAP1, APOB, KCTD15, LIN7B, GRM4, TSPAN18, CACNA1C, FILIP1L, HHATL, ITPRID1, VIP, TMBIM1, TLL1, CLU, HMOX1, MECOM, EPB41L4A, DRD1, USP31, PLOD2, FAM163B, GFRA2, C1orf232, ANTXR1, ADRA1D, EPHB1, TFAP2C, CDCA3, FSCN2, ADCY2, ELOVL7, BCL11A, ACSS3, HDC, PTGES3L-AARSD1, TPST2, SIRPB1, EMP3, CPED1, PIK3AP1, DDR2, SCN2A, PPP1R3D, POLR2E, ABR, GALNT6, EEIG1, NOSTRIN, HMCN1, LOXL2, PI4KA, SLBP, FTH1, ADRB1, SLC6A5, RRBP1, NRP2, PDK2, SLC5A6, LCP2, CCR4, FGF12, DEPDC7, GPT2, THNSL1, SORBS2, SLC25A37, COL21A1, MMP2, ERFL, SEMA4G, CADM4, DNAJC12, LRP4, HHIP, KCNJ2, THBS1, FAM111A, SEMA5B, NODAL, PPP1R15B, DNAH5, SHROOM4, SLCO4A1, MKI67, RAB34, CRTAC1, ANK2, CYP27B1, FRY, RAB30, TG, KEAP1, INKA2, KCNJ8, SDK2, SEPTIN9, TUBA1C, SH3PXD2A, ARL4A, RHOB, DPP10, PREX2, KCNN3, KIF20A, ATP1A3, CCKAR, STXBP5, FRMPD2, SNAP25, TMEM119, ILDR2, AHNAK, ADRA1B, AURKC, TNFRSF14, PAX3, ZNF185, GRIK1, GSS, LY9, BMPER, SNAPC2, JAZF1, PREX1, ST3GAL4, EVA1B, IGFLR1, ZIC1, PYCR2, AXIN1, VPS13C, THAP5, MAPK8, URGCP, RNF182, ALDH1L2, PLD1, ITGB8, TPST1, COX4I1, PROP1, HMGXB3, NTF3, SPARCL1, BBLN, SLCO5A1, HSF1, LIMCH1, CDON, SULF2, PELI1, BTG3, ITGAM, CDC20, CARMIL3, ACTA2, COL4A6, ZSWIM4, BSCL2, CYYR1, C22orf23, TNFRSF21, FAM184A, REEP5, SLITRK5, TNS2, EPSTI1, CDH2, B4GALT3, SLC7A2, FXYD2, INCENP, CCDC149, SCN4B, C8orf74, B3GNT5, TMEM269, ABCA12, AQP3, CD80, EDN2, IGFBP7, GSDME, ANXA13, RASGEF1B, PAX6, PGGHG, GLRA1, PIGO, ALOX12, PTPRS, PRR5, PAPPA, SLC3A2, CEMIP, COL2A1, METTL21C, CADM2, GDPD1, TRHR, GLP2R, MS4A4A, CDH7, F5, PALD1, TRAK2, SLC5A10, FOXL1, CBFB, CCDC33, EFNA5, EFEMP2, COL6A2, BRINP3, CTNND2, BDKRB2, CUEDC1, CREB3L3, FN1, NEB, ADAM10, FREM1, PSAT1, GTPBP2, CNTN4, TRIM35, IRX1, SDK1, MAP6, SDR42E1, NAV1, SLC8A1, MYO18A, LGALS3BP, OR2M5, TP53INP2, ALDH1A2, SEMA4F, PRKCH, EXT1, MYO10, ABCB6, PLPPR5, TMEM59L, FBXO5, CDH12, COL18A1, ZNF366, PTCHD4, CHST3, MID2, MYCT1, NYAP1, CBLN1, SFXN5, DAPK2, LIPA, KANSL3, GRIN3B, LACTBL1, SPTBN4, MAPK12, RCSD1, GDPD3, VEGFA, SLC23A2, NME1, NPDC1, LRRC9, STC1, ARHGEF9, RSAD2, CCDC191, C14orf93, FOXO1, RNF144A, NRCAM, MRC2, LOXL3, MYH7, TNFSF10, ANKRD34B, COPZ1, PCDHAC2, FRRS1, HOPX, COL5A2, IFI27, HMGA1, BMF, PRKG1, FGFBP2, VGLL3, CCDC17, DPP6, FBXO41, NDP, RUNDC3A, PLEKHA7, PRELID3A, LIMD1, HSD17B3, CPO, PDE6C, GBA2, CHRNB1, SPATA13, TSNARE1, IRAG1, NEU3, GPR176, PLCB1, FAM222A, ADCY1, A2ML1, KLF7, COL6A3, PAK1, ACACB, SNAP23, OSTN, IRAK3, SHANK1, ZNF703, PTGR1, PFKM, EVA1A, COMT, COL12A1, PPP1R14A, SLC38A3, CD300LF, SHD, ARRDC3, B3GAT3, BAIAP2L1, RTN4RL2, AMY2B, ARTN, IRS1, SLC4A4, OLFM1, TPX2, RIN2, SORT1, FZD8, PIP4K2A, ADAM12, KCP, DAPL1, KLHL23, CCDC39, CHD4, PMEL, PTPN18, PHC2, APOC1, PDGFRA, SLITRK4, OPN3, ZNF335, TENM3, CALCOCO1, MEGF6, BICDL2, ZDHHC22, GJB1, PDIA4, MYOM3, EMID1, LRTM2, GDNF, PIK3CD, CSTB, AGTR2, MMP16, REEP3, TAC1, AMPD3, BCO2, HAS1, PCDHGB7, MFRP, TTC28, C5orf34, REL, NDST2, TRO, NCR3, LTA, ACAP2, GPIHBP1, NGFR, UNC5B, MNMIP1, CRABP2, PGBD4, REELD1, FAM107B, DNAH11, FMO4, PTPN6, RIPOR3, DCSTAMP, C5AR1, SENP2, SEPTIN5, SEZ6L, CFP, COL8A2, LMBR1L, LAMB4, NAV2, KDM6B, LPL, G6PD, RBPMS2, DDB2, MMP11, CALR, DLGAP1, NBL1, KALRN, MYO3B, FLOT1, STX1B, PTX3, ADAM11, FAM78A, KIF26A, FIGNL2, MAP2K6, ALPK3, ARSI, PAX2, TNC, ATG16L1, TFAP2B, CCNB1, DPP4, ESPNL, VNN2, DIPK2B, DHRS3, LAMB1, KITLG, SLC35F3, TRAF2, SLC2A1, SOX17, PHPT1, LGI2, RD3L, MRC1, C8orf89, LIMK1, SHMT2, SPATS2, CD300E, IFT46, BOK, SMYD1, HDAC9, RGP1, ADAMTSL2, MR1, TUBA1B, SLC7A7, NETO2, AFAP1L1, PLA2G4A, ZNF385A, LHFPL2, LRRTM4, PACSIN3, F8, CCDC30, PFKP, LRRC38, NAB1, BAIAP2, TTLL7, ZC3HAV1, CSRNP3, TSC22D3, CP, STRC, SNTG1, PRKG2, CORO1A, CH25H, RASD2, B3GNT9, DDIT4, LMTK1, CNTN1, RTN4R, KLHL31, THBS2, THEMIS, TBX5, PGR, PI16, MAMDC2, ZDHHC18, GHR, XIRP2, LOX, ILKAP, IL17RA, MAOA, CENPQ, PTPRT, COL4A1, INSYN2A, PHOSPHO1, BACE1, DMBT1, PCOLCE, CAPN1, KHDRBS3, MTHFD1L, MEGF10, STRBP, SEMA5A, OXTR, EMILIN1, PIM3, EBF1, NFASC, HIGD1A, SLC19A2, ABCC2, LRRC4B, FST, CASKIN1, CACNA2D4, ERG, ALKBH2, MKKS, DHDH, MEIS1, HAPLN1, RAMP2, HOXA5, NR1D1, YWHAZ, C9, TJP2, SERPINE2, HCAR2, ERRFI1, BMP5, JCAD, MAP7D2, TMEM266, ASAP3, UBB, RSPH1, HSPB1, DHRS11, POSTN, CCDC80, ETHE1, PHKB, SIGLEC14, PDE9A, HERC5, PTGIR, CCDC3, CDC42EP1, SESN2, NDST1, PLVAP, RIPK2, THPO, LRRC70, TNFSF8, RNF103, CADPS2, ENDOU, DRC2, SYN3, NFE2L2, PAPPA2, SALL3, GPSM2, DDC, PLCD4, UPK3B, NRG1, CEACAM5, FOXH1, IGFBP5, IL17REL, KCNA3, TMEM9B, RIMS1, GPR156, CDHR1, STK17A, RAB3B, ANKRD1, LZTS1, KAZALD1, KLF2, PTCH2, RTP3, DYSF, SLC16A3, TECR, MSX1, PHLDB2, PHKG2, CALD1, MAST1, SP7, LRMDA, THBS4, VCAM1, SV2A, TGFBR3, CEBPA, DUSP28, KIRREL1, GIMAP4, LRP10, PRICKLE1, MAT2A, LLGL2, ZNF227, ATP6V0A2, CMKLR1, RASL11A, ELOVL1, GLS, MPDU1, INS, RAD9A, DIPK1A, VEGFC, SHROOM2, HSPG2, QRICH2, C1QTNF1, KRT36, FSTL4, GIN1, MEF2D, ERLIN2, MTMR7, ANGPTL1, PCOLCE2, PSD, LDB2, PEBP1, CTDSPL2, GPR132, SLC35D3, CA12, PAH, RNH1, TRIM25, GSN, GJA8, CYP17A1, CERS1, MTHFD1, SAXO6, ARRB1, GAS6, TMPRSS6, P4HTM, SLC7A3, GGT1, IL17RD, WNT7A, ADGRD1, PIM1, PVR, SPINK1, ZPLD1, DLL1, COL1A1, ITGA9, FAM20A, MMP13, SELENBP1, PLXND1, DDIT4L, EFCC1, ACTN2, CSMD2, SLC27A2, ETV1, TM7SF2, ARHGEF28, SMTNL2, MT1X, IGFBP6, UBE2C, EFNA1, TRIM39, IGFBP1, SLC39A1, PRR16, SRPRB, BLNK, FCER1A, PPP2R3B, RRP8, SCARA3, CCSER2, NTN1, IKZF2, FZD9, PNPLA2, NARS1, TANC2, DTNB, RHBDF1, SLC1A4, COL7A1, FGD1, SOX9, SLC17A6, SFRP2, TBX3, SHH, IL15RA, CORT, HMGB3, ASPM, TLN2, MTUS1, SGSM1, P2RX3, MTCL1, SLC43A1, SNX8, ADGRF5, GLB1L2, CD244, ATAD2B, SEMA6A, TSPAN3, HTRA1, PCDH1, STAB2, HTR3C, RHOBTB3, SDSL, CD99L2, CYP2J2, ABI3BP, PTGFR, F2R, LRRTM2, FAT3, AKR1B10, ANKRD33B, PLEKHO1, CLCN5, FKBP10, ZMAT3, PRKAG2, SULT1A1, PLA2G4C, AKR1A1, DES, SLC43A2, APOL1, SLAMF9, OTOG, CAMSAP3, STYK1, NCKAP1L, TFRC, JAM3, RDH11, DENND2A, BDP1, CCDC141, ITGA8, MAGI3, NEURL1B, PDE1C, MYH11, ABTB3, SP8, PCDH10, MXD3, SMPDL3A, DGAT1, TOM1, NBEAL2, CTSC, ACSF2, DUSP14, HASPIN, HARBI1, GNG10, MGST1, GRIA3, RGS9BP, SLC6A9, ROPN1L, CD22, BMP1, PYROXD2, FAM186A, MS4A18, MYBPC3, BAIAP2L2, NXPE3, BTK, STX12, MTMR1
Column: 12864_2024_10566_MOESM6_ESM.xlsx-Table_S3_-_DEGs_KOvsWT_Ctrl-Unnamed_3

Paper: PMC11218377 (part 1 of 2)
